Source: Rummagene, which extracts columns of genes from supplementary tables. Genes are given as human symbols even where the study used another organism, and not in the table's order.

Genes (7): EGFR, AR, ALK, PGP, TUBB3, TOP2A, MGMT
Column: 432_2019_3091_MOESM1_ESM.docx-0-Target_protein
Caption: Supplementary material 1 (DOCX 24 kb)

Paper: PMC7039840
